Paper: PMC3983162
Gene lists read by software from the paper's tables and supplementary files (Rummagene). Names were converted to human gene symbols, whatever the organism studied; row order is not kept.

Column: pone.0094485.pdf-1-Gene
Genes (6): IL2RG IFNGR1 CYBA IL12RB1 NCF2 CYBB
